Paper: PMC7488717
Gene lists read by software from the paper's tables and supplementary files (Rummagene). Names were converted to human gene symbols, whatever the organism studied; row order is not kept.

Column: 12903_2020_Article_1246.nxml--Gene_name
Caption: Of the proteins, 24.4% changed significantly and they were involved in cellular processes (Fig. **3**)  Differentially expressed proteins in GCF at T1, T3, and T6 during orthodontic treatment when compared to T0 (pre-treatment). There was a change in the expression of 16 proteins in the GCF. Increased and decreased protein abundance (PA) of significant proteins are represented in the form of ↑ and ↓ (Student’s T-test, p-value ≤0.05)T3AGTAPODAPOHHSPA1AHBBHRGIGHV4–34IGKV3–20IGHV3–11IGHG1IGJTYMPS100A9TMSB4XAZGP1VTN
Genes (13): HRG AGT APOH APOD SLC25A5 TYMP AZGP1 TMSB4X HBB HSPA1A JCHAIN VTN S100A9
